Paper: PMC12721125 (part 61 of 164)
Source: Rummagene, which extracts columns of genes from supplementary tables. Genes are given as human symbols even where the study used another organism, and not in the table's order.

Column: peerj-13-20467-s006.xlsx-c5_go_v2023_2_Hs_symbols-Unnamed_154
Genes (1072): CTBP2, PHIP, B3GALNT1, RGS8, PDCL3, NCBP1, FUT8, DUS3L, TRIB1, PI4KB, BFAR, LGI4, RPL10L, IL10, SCNN1A, GLIPR2, CHKA, CYP4A11, DEF8, MGAT4A, PLN, CTSB, PRNP, DRAXIN, NRROS, MRAP2, HTT, SHISA8, SEPTIN4, GPR119, PARP8, G3BP2, LHFPL2, COX7A1, PTGES, KNSTRN, PAPPA2, DYNC1I1, SLC9D1, SEPTIN8, HSPA5, PPP2R1A, OR2A25, GSTO1, SNRNP35, TACR3, HSPBP1, CPE, VPS37A, RAB17, KMT5B, ZNF451, MAP3K7, NPR2, FEM1C, NOD1, PSEN1, LIMK2, CRK, DLG1, CUX1, AUTS2, CHD4, CD47, RPS6, ICAM1, MAPKAPK2, SFN, BRAF, TMEM65, DERL2, EN1, IFIT3, GFM1, HSPB6, CD248, MAPK14, RFX6, OR2G2, FOXO3, RFX3, ASCC3, BORA, EFHC2, EPHB4, RARG, GPAA1, VAMP8, IL15, EVX1, LILRB1, SUMF1, EPHA5, VCAM1, SRSF2, CXCR4, LAPTM4B, PIK3R3, LARP1, CHMP4B, DCAF13, TXNDC17, STX2, TBX5, RAP1B, CDC45, CHRNA3, SRGAP2, SPINT1, IL12B, H2AX, SOX8, SGIP1, IL17A, STAU1, EIF2S2, LBH, SEC22B, TTLL7, FEZF2, PIGB, CSNK1G3, ILK, LRRC32, TSNARE1, MESP1, AUP1, DVL3, NEXMIF, SIRPA, HSPA1A, DDX25, PPM1F, CCDC136, CENPE, NOTUM, KRT1, GNB5, XKR8, CPT1A, ITM2B, RNF185, CCDC134, RYR2, IRF7, ERBB4, COMP, PRKDC, PRDX2, GALR2, NKX6-1, SDCBP, DAPK3, MYLK, ECT2, PDE6G, ESRRB, SMAD5, TRIM33, COASY, CEACAM1, RPSA, JUP, CARD11, CDYL2, COL8A2, JPH2, S100A13, SCP2, FOXH1, CAMTA1, DRC2, CHRNB4, BTG2, KIF5C, TECPR1, PGAP1, TRAF2, HUS1B, FBXO24, AZIN2, TNKS, IQSEC3, CCNA2, CDK2, MVB12A, TNFSF13B, WNT3A, BET1L, GNAQ, HLX, CSNK1D, PCDH8, CLDN4, CAV1, TNFRSF4, SKA2, IGF1R, TLR4, RNF41, SH3RF3, XDH, MT1A, DEFB114, RNF135, TNRC6A, PARP6, TIRAP, PSG6, ECM1, GMPS, VCP, BECN2, UCP2, CALR, TRIM71, OAT, GNAZ, VPS26A, CR2, COPG1, DDX3X, NASP, CLDN1, SPACA3, ATL3, RAB13, CLCA2, KLF10, PLPPR4, TRIM24, WNT6, CEACAM3, MYORG, FUS, DIO2, CHD7, GFRA4, CDH20, LIPE, BMPR2, NOP58, BRINP1, CDKN2D, PDCD6, GAB4, AOX1, TOPORS, CLIP3, STH, PLA2G3, BPIFA1, TIMM23, SFRP1, CIBAR2, SETMAR, IPMK, SLC30A8, CX3CR1, DYNLRB1, BCL2L12, PRPF40B, MAP7D3, KRIT1, CLDN12, GNAI2, CNTN2, CYP1A1, TGFB3, ST3GAL4, CEACAM6, NDUFV3, ITGB1BP1, DIPK2A, GJA1, GATA3, YTHDC2, CEP68, SAMTOR, TRMT10C, ATP5MC1, GPC2, SMAD7, NSD2, P2RX1, IGF1, CCT4, ATG3, OXA1L, C1QBP, INSIG2, FIGNL1, FXYD7, UBA5, NCAPG, KCNK4, RAB5A, PRKACA, SGCD, PXN, SIRT7, NFE2L2, PAGE4, PHYH, PTPN22, HPCA, CERT1, MAP2K1, NT5DC1, UMOD, C8A, GLRB, SPINT3, HSD11B2, RARB, KAT5, GSK3B, CLN6, CARMIL2, MED17, KCNG1, CD5L, DEFA3, NCOA4, CEP295NL, TIPE2, CRY2, CBX3, DEGS2, NLGN2, DEFA1, NR3C1, NPPC, CCDC88C, HMBOX1, SKP2, PTCH1, LYZ, SPDYA, PRKAA2, FLT3, FOXN4, RAC1, UCP1, LBP, CD6, CAMK1, SLC34A2, CPNE5, WNT5A, SRF, RFPL1, RORC, ZDHHC8, IL1RN, NTNG1, CFL2, SP100, ATP13A3, MKKS, TGFB1, CLDN2, SLC11A1, INO80, CDC42, IL36B, CD96, ELFN1, BCL6, SH3BP4, CYRIB, HLA-DQA1, CD274, EML4, MCM8, HGF, HMCN1, HSF1, GIT1, LCK, TRDMT1, NMU, BRCC3, VHL, HSPA1B, TRPV4, TCF23, STAC3, IL21, CACNG1, PRSS53, FLT4, SEMG2, GCNT1, MARK4, RNF8, PRKRIP1, QKI, HOXB5, CACNB3, PLPPR3, WNT10B, GAS6, CDC27, MRPS24, RGP1, RALGAPA1, CD74, SOX2, TLCD2, TOP2B, TIFAB, CALCR, FBXL19, NKX6-2, FLT1, PIGA, CCP110, MICAL1, RBP5, ODAD4, FBN1, FSTL3, MAP3K20, FN1, SLC25A33, BRIP1, HMGCL, KCNA3, TOB1, POLD4, BHMT, BUB3, RBM34, ESPN, NKX2-3, CHP1, WDHD1, ARPP19, MAP4K3, PTPN18, CDH5, SFXN5, CHRNA7, GRB2, RGMA, CTTN, OR1N1, MDFI, PPP3CB, FTO, GRIP2, ATP6V1B2, CST1, HES1, TSC2, SOX9, GFPT1, DRD4, RPS28, PLK5, DOCK1, SEMA6B, HK3, HAND1, CDKN2C, ENPP4, CETP, ZC3H12A, PIK3R6, SETD3, KLHL3, PRMT7, NEUROG1, FSCN1, NELFE, STXBP2, FANCI, DNTT, FAM89B, SLC6A3, FERMT1, NCAPH, MTOR, EZH2, PTPN6, MAK16, FCER1G, CUL3, VPS4A, FAF1, RAD50, PKD1L1, EIF4G1, CDKL2, FOXF1, GGT5, COPS2, WLS, TIMP2, BAG2, LMBR1L, TRMT112, DNMT1, CHD3, ZP4, CCNG2, BBS4, PICK1, DRC7, CANX, KCNJ8, REEP6, MMP2, NEU2, PDPN, TRIOBP, SCARB1, CITED2, SNAP25, RSPH9, MAPKAP1, TTC7B, FOXL2, KIAA1614, SEMG1, HMGA2, TGFBR1, LRP5, ALG9, MAP3K12, CMA1, MLKL, UBE3A, TECTA, MAGEA3, NCDN, SERPINB6, FXYD4, INSR, COG8, KRTAP4-2, IL33, NEFL, TOX3, OPRK1, EHF, BRINP2, RBM4, TEKTIP1, FOXP3, VTN, SESN2, MAP3K10, CLEC4A, CSNK1E, CCL3, SFRP2, NDUFS4, ATG5, LHX9, PTGIR, CHRM1, FURIN, LEMD3, FLCN, SMOC2, CDK5, SENP1, EPHA1, CSH1, DVL1, CD5, NELFA, PAFAH1B1, PCSK9, IHH, PARK7, HCFC1, MAVS, COG3, CAMSAP1, PTK2B, DBH, SLC4A8, RDX, FER, FUNDC2, NUDC, MYH10, KPNA4, SERPINF2, CCM2, PTP4A1, CFB, PAX2, GLYAT, KLF2, BLOC1S3, CCL23, TBCCD1, RMI1, CRISPLD1, PGLYRP1, COL16A1, SMPD1, GBA2, SRC, OSGEPL1, RAB33B, TGFA, MPP1, KCNC1, GARS1, MTUS1, TBK1, NUAK1, GHITM, PDGFB, SLC38A2, RHOBTB3, DDX5, HTR3B, TOLLIP, NUCLEOLIN, MEP1A, CRY1, SCRN1, NTRK1, CCNB3, MED1, NCSTN, NRDC, POFUT1, RAB7B, GJB6, BRMS1, JAG1, HLA-F, NUP54, CCNI, GHRH, SERPINA10, CCN1, WNT7B, KMT2A, WDPCP, RAB25, SNX8, DAG1, DPYSL5, TLE3, FRMD6, HIP1R, HTR5A, NPPA, KRT76, KANK2, BDNF, PDIA4, CCNF, ID2, SLIT2, TBX1, CD14, FZD9, SDC1, CEMIP, PARD6G, BAIAP2, STIM2, NCKAP1L, DTYMK, ID4, CYLD, RPL23A, MGARP, MECP2, IL32, VARS1, DNAJB6, HYAL2, KCNQ5, PPP3CA, CD24, FBLN1, RBBP9, CD81, PAICS, UNC5B, ATF2, NANOG, RPL23, PPARG, UBXN8, PACSIN1, TRIM6, DCUN1D4, CSNK1G1, CDA, REXO5, TSSK4, LHB, ENC1, DMD, KCNE3, NDUFB7, PABPC1L2B, FLNA, EIF2AK3, SLC43A3, TMC2, FAS, MFN2, UCN3, SYT1, MYO9B, MUS81, PPARD, SPRY2, SMG6, THOC7, SERPINA2, CD80, ELAPOR1, CCL21, SLC27A1, PDGFRA, GTF3C3, PREX2, PRR5L, CEBPB, TRPC3, PLCL2, TBCC, GRM8, XPO1, BIN1, CIAPIN1, UBE2I, PIP5K1A, HLA-DQB1, CDK6, PITPNC1, MBP, ZFP36L2, THBS3, BIRC2, DOCK5, RBX1, PIGR, SIRT1, RALB, LAX1, MSMP, GDI2, KCNJ5, RET, RAET1G, ENO1, DLL4, SLC9A3, TNPO1, PRDM16, SYNE2, RNLS, IL6R, BMP2, MT3, TIGAR, PKN1, YTHDF2, ATRX, ENTPD4, DOCK4, SLC23A1, GALNT10, C12orf43, SMOC1, IGL, RPS13, AKR1C1, GLI1, CDHR1, PP2D1, SLC7A2, ORC2, SREBF2, MLYCD, PRAMEF6, TBXA2R, EGFR, SLAIN2, USP45, EFR3B, STAT3, CSNK2A1, SLC30A3, STOX1, SNAI2, P2RY1, MSH2, KLRD1, MEF2C, DGUOK, EPHB2, H4C5, GPR160, CCL5, CYBA, FGB, XCL1, GLRA2, PYCARD, CYP4V2, TSPOAP1, CLOCK, FGF18, VPS11, MAD1L1, HLA-B, SLC4A4, KRR1, RGN, DEDD2, RAB11FIP3, CDH1, TSKU, DLGAP5, TBX2, RNF212, SLC25A13, DNAJA1, TCF7L2, CERKL, HMGCLL1, HDAC5, MAST2, PID1, IKBKE, CLDN11, F2RL1, PIK3R4, TESC, DOK5, LRRTM2, CUX2, DIRAS2, NOS1AP, FBF1, TMED9, TPX2, IQCN, FOLR1, LSM5, BOLA1, RUNX2, CASP8AP2, KANK4, STK3, CNOT7, LTF, STUB1, MICB, CRIM1, PTPRC, NSG1, SLCO1C1, PAX6, CSF1R, CADM4, NDUFB6, TLE6, FSHR, NADK2, RMDN1, CHI3L1, MPZ, SLC9A1, YBX2, PHOX2B, HSP90AA1, EBI3, CLN5, VIL1, DNAJB4, DHX9, DDX31, SCNN1B, SOX17, EIF5, ENY2, THBS1, CELF1, TRIM5, INPP5F, TRPC5, SMARCE1, DDX21, DNAH12, APOBR, ERBIN, MMP9, CR1, USP29, MAP7, CALY, RAB10, EXOSC6, NFYC, SYT11, CDC42EP2, EFNB3, EPHA7, CITED1, THRA, FBXO27, MEIOB, PDGFRB, MTNR1B, GPHRA, EPO, KPNA3, IRF4, GRP, HLA-DRB5, CYBB, CCL11, PPARGC1A, ITGA1, CD109, PWWP2A, EIF2AK4, SLC36A2, GOLGA6A, PIK3CB, BACE2, SMAD3, TPCN1, EEF2K, MSMO1, CHRNA6, VEGFA, EXT1, XPOT, S100A6, OSBP, ITCH, DOCK8, PLXNB2, MBOAT2, PTPRT, PTN, FGA, YJEFN3, TWIST1, FYB1, TAF1D, GRM2, HAPLN1, FAM171A1, PLK1, SLC12A5, RASGRP1, MYOG, LATS1, SEMA6D, GATA1, BARHL1, DHX36, PSMD14, MYL7, RAB23, CDK5RAP2, CHST2, CEBPA, NOTCH2, CDC40, HPGD, TRIB3, CACNA1D, CYP11A1, GSTM2, TNF, NRP1, EGFLAM, ZBTB48, DDX11, FGR, GCG, IL1A, NR4A3, SHLD2, NUDT14, NCAPD2, OCLN, NLRX1, CKS1B, UQCRFS1, RIMS2, HLA-A, TERF2IP, IFNA2, COQ7, CCR2, SPDL1, FADD, HNRNPU, ITPR1, DDX17, CALHM6, SLC7A9, NFKBIA, ATP5F1B, PRKCD, LYN, KISS1, ZRANB3, GRIN2A, FILIP1, FMR1, FXYD1, TCIRG1, HCAR1, TRPV2, ARL2, PTEN, ROCK2, MAPK8IP1, PTPRJ, OR2S2, ENTPD1, BPY2, EXOC8, H3C8, PCID2, BTRC, ATP8A1, HES5, MCOLN3, CHSY1, H3C6, UNC13B, FBP1, SLC12A4, CCL8, DRD2, PDIA2, SPATA6, DHRS7, SERINC3, RIF1, SYAP1, ERO1A, KIF5B, LPL, NDRG1, SLC29A1, GLI2, DTD1, KCNJ3, PHYHD1, ZNF277, SPRR2D, ENG, NPM1, ELANE, YIPF5, FGF21, CAMK4, PRKCA, RAB38

Column: peerj-13-20467-s006.xlsx-c5_go_v2023_2_Hs_symbols-Unnamed_155
Genes (1074): TLR4, CLEC4E, CCL13, TMC6, DXO, MTOR, MSR1, EPPK1, CCL24, GNAI3, LGALS9, DDX20, PPP3CC, CLDN20, CNBD2, SOX4, MED18, MARVELD2, TNRC6B, SHISA9, TSSK1B, CUL4A, EDN1, PAK2, NEUROD4, CXCL12, IL33, FZD10, PIGB, PSG7, LMO3, LIF, OR2A4, HYAL1, PITPNM1, BMP4, CPM, VLDLR, DHX9, STK4, HSD17B1, ATP13A2, ARRB1, KCNC2, BEND6, FZR1, SIRT6, MCPH1, TBXA2R, BAIAP3, ZPBP, TGFB1, B3GALNT2, F2, HSF4, ATP6V1C1, SPINT2, NEGR1, P2RY12, SEMA7A, SEC16B, CYP4F12, RPS14, ARNT, FAP, CHRNA7, C8B, DEFA1B, MTNR1B, DSG4, CLN6, MGMT, RFWD3, RPS29, FGB, NR5A1, BLM, TCF7L2, SRGAP2C, IL10RA, DOCK9, NF1, SETD4, CD276, ESPNL, PDPK1, EFNB1, PITX2, PTPRU, ECE1, PLA2G2A, GADD45GIP1, FRMD7, TIMM23B, COG7, NOD1, RHOA, NMD3, TIRAP, KGD4, CEP70, DPP4, GPR12, CNGB1, BRD4, PPP1R16B, LILRB4, YBX1, CILK1, SH3GL2, CDC6, NPHP3, TBX20, CPT1B, THBS1, FANCL, BARHL2, ELOC, ITGA3, WNT1, IRF7, IL36G, VWF, CCDC39, SIRPA, CHD4, PLEK, CD83, DDX6, FYB2, SOCS1, TLR1, GSN, PDGFD, TXNDC2, GPRASP3, TNNC1, NKD2, NOP9, BTNL2, RUNX1, PAX5, CD55, CASR, DRAXIN, KEL, RAB11A, SMPD3, DKK1, KITLG, HOXB7, RUNX3, CSNK2A2, ENPP1, CCNC, CD86, EYA1, CEP63, DOCK6, SPRED1, IDH1, GJA1, CENPH, CCN1, FGF19, MFSD12, DDX4, FGF23, TRMT10C, LAS1L, HTR3C, EIF5A, IL13, SLC9A5, VSNL1, DIAPH1, CYP1A2, CACNA1E, CSH1, FXN, RPL27, GALNT11, KLHL25, IL31RA, HMGB1, SERPINA10, DYNLRB2, YIPF7, DNAJC21, UVRAG, PAM, PCGF2, DYNC2I1, VEGFC, EPHB3, CX3CL1, HEY1, CHUK, DDX39A, HMGCS2, CCL3, UMODL1, FBL, STAT4, SPRR2E, ALK, INS, UGT8, PLOD1, RND2, ZC3H15, UCP2, NPNT, NBR1, MGAT4B, CTNNB1, NCAPD3, GRM1, PRSS54, MDFIC, CST2, PPP2R5A, IL34, CHMP4C, TJP1, ZNHIT1, IBTK, DHRS9, TYRO3, ERMAP, H4C6, IFT54, FZD5, PTPN2, TPR, HPN, CLN3, CYRIA, CD81, PKD1L3, CDK5RAP3, PLK2, DAPK1, ERBB3, TFAP2A, CDON, PTK6, IGSF21, CAMSAP2, AVPI1, CUL7, MAVS, WNT9B, TICAM2, WDR18, CARD11, CELF3, WASHC1, MME, WWOX, CAV1, STIMATE, RC3H1, HNF4A, AKR1C2, RIC1, XRCC2, PIK3R3, KBTBD6, BRCA1, RIGI, DQX1, NOTCH2, ROCK2, GSTO1, FYCO1, MID1, SYK, LSM14A, MTLN, VARS2, ENPEP, RGS19, SLC51A, SIGLEC15, PHF10, CIAO3, SHISA6, EMX1, CDC42, FZD4, G3BP1, IFNG, ITGA10, ZNF365, MOSPD2, DENR, SLC25A18, OR2T1, PPEF1, RIPK3, OR10J4, XPR1, RPS6KB1, EIF2S3, BIN1, BNIP3, BUD31, DENND5A, BOLA2, FUT9, ORAI1, SKAP1, NEB, BHLHA15, ATP5MC2, CNMD, MYLK2, NFYA, PTPRS, SEMG2, DHFR2, KNCN, CHEK1, CTTNBP2, RPTOR, SLC38A3, FLNA, SENP2, SERPINA3, CDC34, LYZL4, CTHRC1, OR1N2, KCNB1, CCSAP, CCR7, JMJD6, NSUN2, SCARB1, ELK3, DERL3, SMAD7, KLRF1, XKR9, IRAK1, TREM2, CRISPLD2, NSF, HADH, DDX60, MMP9, MBOAT7, PRL, SMAD3, GNMT, TMEM175, GAS2, HLA-B, DOCK1, SEC23A, TMEM201, NTRK2, TEX15, STYX, FMO1, RFX6, SAMHD1, HLA-G, LGALS3, EXT1, PIK3CA, C1QBP, BSND, HNRNPU, ASNS, EPB41L2, SCAMP5, PIP4P1, PTPN1, RAP1A, MAP3K11, CHD8, SNCA, RNF212B, PAX2, MRPS25, MAD1L1, S100B, CEBPA, USP15, BMP3, CAPN3, SLC32A1, P2RX7, NEDD9, NAIP, CDIP1, RAB3GAP1, DAB1, TLR6, MYH14, DYNLT1, HCAR2, TRPC6, TNPO2, GDF15, MAD2L1, MSX2, PLS1, CHST3, ECSCR, MFNG, LEP, MT1B, CHKB, TRIM58, ORC3, ZFYVE19, CCT5, GPHRB, IL17F, KRT10, SEC16A, NCAPH2, FTSJ1, FGL1, RALGAPA2, LMNA, CREB3L1, PIGC, CETN1, BAG5, CFD, PANK2, CDIPT, NUAK2, CEACAM6, RPL24, EP300, KRAS, JAG1, FDX1, IGF2, SORL1, NR2E1, PARK7, FOXA1, LEF1, NCOR1, CLIP1, HAPLN2, TTC39B, EXOSC7, CDH6, DBN1, RAP2A, RAN, HLA-E, CHRND, HOMER1, LXN, PLPPR4, CD151, PER2, CCNH, DNAJC1, RBCK1, BPY2B, STXBP3, NADSYN1, WNT5A, TRMT5, CDK10, RPS6KA2, CCL19, VPS13C, UCHL1, SELENON, TPCN2, PMS2, OPRK1, MYO16, STUB1, MAP2K2, KRT77, EXT2, PIDD1, CDADC1, CALY, SMARCA4, TNF, CFLAR, TYW2, PRKG1, CSNK1G2, LRP2, BBIP1, CITED1, IL18, KRT18, CARTPT, NUS1, NIPSNAP2, PINK1, VSX1, FFAR1, COPG2, PCDHAC2, RAB8A, FXR1, FBXO7, KRT16, SHLD3, IL16, FASLG, LCOR, HSP90B1, KLF4, COL9A1, KCNA4, SLC4A5, RNF19A, KIF6, SLC23A2, PRDM2, PPP3CB, CFTR, FBXO5, MLH1, EGR2, CNOT2, CD27, VAPA, EFNA5, OXSM, TRIT1, MSTN, FIS1, GLRA3, BRINP3, LYZL6, PDE6H, GPBAR1, EPHA4, GCK, HAND2, BLOC1S4, POU4F1, NDP, MAPRE1, WEE1, PPP1CA, SLF1, CAV2, SKA3, PYGO1, CLDN4, TTLL12, NODAL, DNAH14, RAB1B, KPNA6, PPARG, GFPT2, DIRAS1, CDKN1B, SLC7A3, CLDN1, SERPINA11, TKFC, GGT6, EGLN2, RACK1, BICRA, MCC, CIB1, SPAST, CDH22, BCL2L13, HES5, PTPN6, SLC2A1, MPZL2, ITM2C, LRSAM1, THBS4, SMS, CAMK2N1, DCST1, PRKD1, CSNK1E, LRRK2, DCAF17, DPEP1, KIT, GIT1, AXIN1, LILRA3, SORCS2, PDE3B, POMC, RARG, NAV3, TBCK, NARS1, FSTL3, BOK, CST7, TRAF3, EIF2AK4, HSPA8, CD6, CDK5R1, RTF1, SCP2, SPIDR, GABRA1, SOX9, NF2, CALM1, CACNG2, SYT4, CCDC66, RPH3AL, NRP2, SPHK2, CCNY, GATA3, PALM, BCS1L, FBXL2, S1PR3, IL10, POPDC2, KCNRG, PRMT8, PDIA2, KCNS1, TTC5, CLDN18, KMT5C, HSPA1B, CDHR3, ITGA2, MEFV, NOTO, JPT2, MAP3K8, BIRC2, ENPP7, CEL, CKS2, SLC1A2, PARP1, IL6, HMCES, NMI, RDX, CHRM3, UHMK1, GPD1L, SRMS, SPON2, CSH2, FOXP1, FGF13, CDK7, NUF2, CLDN19, SFRP2, CDK5, DBF4B, CENATAC, NMUR2, COQ8B, FADD, CEACAM4, RAF1, CYP1B1, IL1RAPL1, IL12A, GNAQ, SDC2, IQCE, CCNB1, PIP5K1C, RELA, VANGL2, TMEM135, TFAP2B, CEBPB, STOM, CRP, DIS3, DMAP1, PDGFB, LRP4, PGR, MECP2, MAP3K7, TOM1, VAPB, SEMG1, FUT3, GPER1, TLE7, SMG7, SPACA4, MED12, NUDT5, GPR20, MAGEA6, SEPTIN5, BRME1, GMFB, SLC36A3, VAX2, KCNK2, SUPT20H, ENTPD5, FSIP2, KCNE4, FGF8, CDH11, HAP1, FNIP1, PLXNB3, LDLR, TTBK2, NOM1, PIK3R1, PEMT, EPGN, CNTNAP2, PRAF2, TWF2, CRKL, ZDHHC2, CYBB, GOLGA6B, INSR, RAB3IP, CSNK2A1, HBS1L, UBR1, BCAN, HSPD1, DDAH1, GBA1, H3C7, CDC45, GNAZ, RIDA, SF1, DEFA4, CR2, CNOT8, KNTC1, CAMK1, SLC25A27, STAT1, PTPN11, CREBBP, DOCK4, BAX, TMEFF2, GZMA, GRIN2B, STK33, SLC9A2, SNRNP40, EPHB6, HMGCLL1, FIGLA, DCUN1D5, FOLR2, GLI3, MLXIPL, PEAR1, CPNE6, HLA-A, MAST3, EIF4G1, GBF1, FLOT1, CRY2, CCDC62, MYO18A, NDUFB8, EN2, PHAF1, CD300A, THSD4, MDM2, F2RL1, VPS37B, LOC102724560, RORA, MYBPC3, BRMS1L, NT5DC2, EGFR, RPL11, FBXO25, IL23A, DEAF1, NLGN2, BCL7A, GHRHR, RAET1L, HLA-DQB2, PRDX3, TRIM39, PDCD6IP, KMT2E, WBP1L, RGS1, RPL5, PARVA, KLF7, SPEN, IFIT5, LHCGR, DRD1, SERPINB7, YTHDC1, DUSP1, SLC4A9, FER, PPM1A, DNAJC10, VILL, CCL3L1, USP19, SFPQ, PRAMEF9, KCNG2, SCNN1B, OFD1, NUDT16, MAP3K13, B2M, TNFRSF13B, ITPKA, PTPRC, GNAI2, OS9, GTF3C4, NOD2, TMPRSS15, FCER1G, COPA, MVD, EIF3A, ATG10, PSMD2, CPEB3, PTEN, HSPA1A, XCL2, PKP4, POFUT2, SPATA6L, PAX6, GFRAL, KCNMA1, CACNB4, KCNJ8, TRPV4, OR2G3, CLDN5, LOX, OCA2, COQ8A, TNFRSF1A, TRARG1, CCNG1, CD160, NSMCE1, SRR, IRAG2, SLC29A3, SNX9, LAPTM5, MARCHF5, IFRD1, IFNB1, FXYD3, FBXL5, RCHY1, PLRG1, HTRA1, RAB29, VPS26B, SLCO2A1, CEACAM16, BRINP2, FYN, NPR1, HNRNPA2B1, WNT7A, PGLYRP2, RABGEF1, FOXJ1, TRNP1, IRF9, WASL, PUM1, SUDS3, TGFB2, ATP5F1C, ZNF580, SLC12A5, JMY, MAPK11, KCNJ4, GRIN1, C1QTNF1, ZGRF1, CPAP, OPA1, MYD88, SESN3, BID, ENOX1, NDUFB7, DUT, PRP4K, NLGN1, TTLL8, NKX2-5, TRPV2, MARCHF7, GPC3, SSX1, DHX33, TRIM62, GRM3, TTC12, TCIRG1, UBXN2A, POLA1, HSD17B13, ENTPD2, LRP1, USP3, SLC6A4, HESX1, NETO1, NFKBIZ, ROM1, HLA-C, RBP4, NSG2, STX3, NELFE, SH3BP5, TMEM237, HRC, IFI16, MSH6, RANGRF, SLC25A36, ATG4A, GATA4, IFNA2, TECR, FAT1, GSK3A, TAOK2, CTNNA2, DUSP23, NEU3, DGCR8, HASPIN, TINF2, SLIT1, CCN2, DNAJB5, CUX2, RGN, ELK1, CCL7, IL17A, SIPA1, CIZ1, GATA2, CASP9, HCLS1, DNA2, APAF1, GFM2, SEMA5A, SIRT1, POLE, SPG11, ATP13A4, CYP4Z1, PRKCE, NEUROD1, VDR, PLSCR1, RAC1, CH25H, IMPA2, TEX11, CAMK1D, SLC7A5, FRRS1L, PDIA5, RAB34, DRD4, KRTAP4-3, SLC34A3, DIRAS3, ERC2, RDH10, PABPC3, SLC17A5, VPS8, ERBB2, TNFSF4, TMEM87A, NDUFS5, HLA-DQA2, FBXO3, MAPK10, COX7A2L, RHBG, GLIPR2, SPINT4, FOLR1, SMO, MSMP, LSM6, P2RX2, PTK2B, STAT3, TMEM109, ATG7, BUD23, PRKAG2, NTNG2, TERF2, SRC, RASIP1, TCP11, CBX5, BTK, APOC1, ATP8A2, PIGBOS1, NDC80, CAP1, H3Y1, JAM2, COL1A1, CENPF, RBP7, TOGARAM1, IL19, CDC37, NEDD4L, RALBP1, RRS1, RASAL1, FERMT1, RCL1, KPNA5, FLVCR1, CYP11B1, PIK3R4, RGL2

Column: peerj-13-20467-s006.xlsx-c5_go_v2023_2_Hs_symbols-Unnamed_156
Genes (1059): EYA1, ITGA5, DIRAS2, XRCC3, IL36RN, ENG, UBXN2B, RTN4R, FADD, CEACAM1, TTC21A, ZNFX1, DCUN1D3, PTPRO, NRAP, GPAM, DIS3, GAPDH, FN1, MDM4, CCND1, IL17F, ORC4, TRIM59, CAV2, RAB39A, UHMK1, EMILIN1, SLC6A3, PAGE4, COBL, EME1, SERPINF1, CHP2, CLDN22, IL12A, TWF2, KPNB1, H3Y2, PML, BICD1, VCP, SDC3, PXK, ZNF830, NDUFB9, ID2, SPATC1L, PLEKHA1, PBXIP1, NUMA1, OPA1, CDKN1C, RALGAPB, PAM16, GPER1, STX3, KRT14, CYP7A1, RAB17, CGNL1, SPATA22, EFR3A, TMEM108, PTK7, NUPR1, SLC38A4, UQCRH, IFNG, DPP4, GHRL, NAMPT, RIPOR2, SEC16B, FBXL4, LDB1, KCNN4, BTRC, CHST4, CDC7, CD28, SNRNP48, PDCD4, CDK6, PIP4P2, DHX29, TOM1, ALKBH7, LPCAT1, TMIGD2, BICRAL, G6PD, PKHD1, REXO4, PTPN22, SGCB, CD8A, HNRNPA1, FOS, CMA1, GOLT1A, BCL7B, PGAP1, NEURL1, CTNNA1, PDIA6, EPB41L4B, UBR2, PPEF2, BCR, ATIC, RPS15, RHOQ, HPCA, NSMCE2, NHERF1, HSD17B10, PDK2, DYRK1A, SPOCK1, PRKCA, PSMD3, FBXO22, MPP2, FURIN, CDK5R1, KCNJ5, WIZ, GMFG, DIO1, VAC14, DHFR, SDR16C5, KCNS1, PIK3CD, BLM, SCIN, FUT6, TBXAS1, CASP8, TTLL9, SEPTIN1, NEU4, PTPRD, STK24, H4C8, GPR37, DYNC1LI1, TMEM119, CHTF18, GAS6, TRIM67, DCST2, LILRB2, CFDP1, GLUL, COL1A1, ITGA3, MSX2, NEBL, CD274, NBL1, NF1, RPL26, PRPF6, CYP27B1, CYP11B2, NPHP4, NUF2, INSR, G6PC1, GRID2, CCL14, EPN2, SFRP2, CEP72, FGF8, MLH1, OR10J5, MAD2L1BP, TRUB2, DDX39B, CD36, CARD8, RAP1B, CDC5L, PRKCD, CELSR1, CARD16, DMTN, BAX, RPA1, NOD1, FANCM, NCOA1, CNOT6, NCOR2, FLOT1, PUM2, CSNK1E, DHRS7C, NDC80, NAGLU, HEXA, IRAK3, STXBP1, TEX2, PASK, TNKS, SAMSN1, BPY2C, B3GALNT1, MSH2, GRM3, MR1, HDAC1, BMP6, GATA6, SSTR5, DDA1, IFT54, RHOA, CIB1, KLK8, SERPINA4, CNNM1, LAG3, SP8, CDC42BPA, F2R, TBX20, EPS8, IGFBP2, CD6, PABPC4, GTF3C5, KRTAP4-4, KCNK3, MYH6, IK, DSTYK, TSHR, PFN4, EMD, NEUROD1, TRMT13, LAMA5, DENND1B, LEPR, LAMP1, SUPT3H, NDUFB8, TRPM8, BOLA2B, MDK, CD24, SRC, CX3CL1, DAB2, CALM2, FYN, SLC12A6, MKKS, MVK, HLA-B, PYCARD, RGS10, SENP3, CSNK2A2, CCNI, ILDR1, SMPD3, PLPPR5, KRAS, TBX5, DES, TENM2, PLOD2, ERCC1, TMEM179B, CSNK2B, FOXM1, PRKAA1, SLC35D3, MRPS26, STK3, INS, HTR3D, DNAJB6, DROSHA, CCN2, MME, CYP27A1, DHX33, SH3BP5L, CYP4F2, GTF2IRD1, GPHN, SEC23B, GNS, TCOF1, RNF157, THRB, KCNE1, KCNG3, UCP3, ISL1, SOX1, EIF4G2, DYNLT1, RIOX1, BAG6, HMGB1, CSHL1, CHCHD10, SORL1, TBL1X, TLE5, KCNA5, PYGO2, HLA-DRA, NT5DC3, CEACAM6, MCL1, RAP2A, HOXC10, SETD6, RAB3GAP2, THPO, TRPM2, CLOCK, UBAC1, RAP2B, CACNA1F, IRS1, TUBB4A, HSPE1, DVL3, FKBP4, RAG2, CDK16, GAN, NTS, YTHDC1, MYB, TMEFF2, CERS1, DYNC2H1, CXCL12, CST3, CLDN4, CCNG2, IL23R, TINAGL1, STAC, SLC34A1, DHODH, CDK5, CCL21, SCAP, CCNA1, CAMK2A, GAB2, RORC, PICK1, FSCN1, FBXO27, TRAF3IP2, C1QL4, PTPN20, PARK7, CCL3L3, VAX1, CCL25, YTHDC2, RYR1, PIGF, ATP8B1, BUD31, CH25H, BRAF, IFT20, FXR1, SPRED2, RFLNA, H3-3A, SUV39H1, INHBB, GIT1, CREB1, RAB11FIP3, SCNN1A, LEP, KLK3, SLC4A2, DOCK5, MAD2L2, P2RY6, TGFBR3, CITED2, MGAT4C, KRT19, BRSK1, TXNRD1, RAPGEF2, PRKG1, EIF4G1, S1PR4, SLC9A3, CAMK1D, COPB1, FZD7, IFITM1, CARMIL1, SLIT2, DCC, MAPK11, SLC6A5, TPX2, IFNB1, SERPINB8, GDF2, SURF1, RACGAP1, RAB3GAP1, FOXP3, MAP3K20, RGMA, SMPX, SYF2, PAWR, IL6, SH3GL1, B3GAT3, MAMLD1, RPS6KB1, VCL, C2CD4A, SLC25A44, NPPC, CLDN3, FZR1, VAT1, LBP, LTBR, PRLR, SFRP1, IL1A, HNMT, JUP, FRMD1, SAXO6, KRT78, GABRA2, SLC51B, CLIP1, LMOD1, IKBKB, PIF1, OR2T10, MEGF11, PSG9, NR1D1, SLC25A4, FRZB, RAMP1, CSNK1G3, HSPA8, PAX6, SLC25A22, PLA2G10, P2RX3, BROX, CCL5, CUL4B, BTNL3, BLMH, MYOM1, CTH, EFNB2, GGA1, SOCS5, TIMM29, DRD2, WASHC5, COPZ1, DESI1, PRKD1, LRP4, GATA3, PRKN, RPS3, SQSTM1, BMP5, ATP13A5, TRIM36, GLDC, INSRR, POGLUT1, GPC3, YWHAZ, CDK5R2, EYA4, SHH, OAS1, PKM, BYSL, CIAPIN1, KRT2, GPR132, TIAM1, CPN1, NNMT, SATB2, KCNIP2, IGSF11, CC2D1B, NEUROD4, CLIP2, CDH24, SIRT6, SPINK5, MECP2, BTN2A2, TMEM38A, TP63, EIF2S3B, MYD88, BMP4, ITPKB, TNFSF9, RPL13A, CEBPE, EPHA4, NDC1, FBXO31, ATP2A2, CHMP7, CAMSAP1, PITPNM2, SPRR2F, SLCO2B1, KCNMB2, SLC11A1, SULF1, RNF168, PARD3, DKK1, DMC1, DIS3L2, LAMA1, CELF4, COQ8B, GATA2, MAPK15, TMEM41B, STXBP5, PCDH15, CEP152, PEF1, TMEM87B, HTR2A, KCNS2, BIRC6, NRP1, CAMSAP3, COL26A1, WAS, PPP1R9A, CELF1, RNASEK, NFATC1, KLHL25, MYO5A, SEMG2, CD177, PRMT5, VSTM4, ERBB4, FOXJ1, HAPLN3, CD84, PRDM16, COL9A2, MDM2, HP, PCSK5, CHRNB2, FCGR1A, PLK3, MIF, SLC24A1, MSTN, MNAT1, LGR4, MAPK1, FERMT1, SANBR, MOAP1, CFH, SOX9, EDNRB, CUL3, HYAL2, EIF4E, LRG1, PTPN2, HTATSF1, NR3C1, CRKL, DEFA5, GALNT12, ATP5F1D, GZMB, KBTBD7, SUFU, HEY2, NOS1, RPS7, MAPK13, YAP1, ITGAV, CDK2, MYADM, PTPRZ1, C8G, VPS16, MED21, GOLGA6C, UCN, PDIA3, CEBPB, PLSCR3, ODC1, FOXQ1, RND1, FTSJ3, BLOC1S5, MEF2C, SLC35A1, CHD5, HOPX, MAP3K12, LYZL6, THTPA, ENPP1, CNR1, SPACA5, SLC32A1, SLF2, LIN28A, NFYB, TAP1, FMN1, CDH2, NONO, BIK, GSTM2, ESR1, HCRTR1, OR2A42, FXYD4, PLA2G2D, SUMO1, TP53INP1, MTTP, ENTPD4, DAB1, FCHSD1, HLA-F, APOC2, F2RL1, ITGA11, DCLRE1A, IHH, PRKACA, DFFA, ZPBP2, NPHS1, METTL1, ZNF827, VMP1, EP400, RIMS2, CDH7, TLR2, EPHA7, CENPQ, B3GALT1, GLP1R, WNT5A, EPHA3, TNFRSF14, GPS2, DPEP1, WNT3A, HECTD1, ZCCHC13, FBH1, FLT3, OTOF, GPBAR1, PKD2, AVPR1B, XBP1, CAPRIN2, KLF5, SIPA1L1, WT1, KIF7, DOCK2, PGLYRP3, CPAP, PIK3R1, ELK4, COQ9, PALS1, HPN, WNT16, KPNA6, NCOR1, COX7B, REST, DOK1, BHLHE22, OCRL, H3C8, ENO1, MLYCD, GLRB, IL34, LMBR1L, SEH1L, NCBP1, RNF19B, CETN2, CHEK1, MAP2K5, MAPRE3, CPNE9, VLDLR, CEP76, POU3F4, HTRA3, SERPINA12, SLC9A6, VPS37C, GPD2, MTUS1, ENTPD6, DHX58, HIF1A, BRINP1, LOX, HADHA, SRPK3, KCNC2, CLSPN, IFT122, MYLK3, LRPAP1, CHEK2, MLH3, KLRF2, ATP5MC3, DZIP1L, STN1, SMYD1, CEACAM8, CTNND1, BSPRY, CLASP1, SHB, RS1, SLC4A7, PRDX5, RHCG, OBSL1, CKAP2, CCDC68, WDR62, MAPK8, TRMO, RIPK1, TOPORS, RBPJ, GLI1, BBC3, CRK, TENT5A, HLA-DQB1, SLC17A6, FGF2, VASP, SLIT1, CD9, PTPN13, MAST4, TRAF3, ECT2, FOXN4, SEPTIN14, NUDT1, GGT7, TKTL1, TEX19, OMA1, FLI1, PAK5, MACROH2A1, MAD1L1, PCGF2, NPHP3, MEGF9, SPRED1, KANK2, EEPD1, HHAT, SLC25A46, BBS1, MBL2, FUT4, WDR5, CCT6A, FBP1, PIGC, SLC39A6, CD34, BTC, NUAK2, POU2AF1, RGCC, RFPL1, RUNX3, FMO1, CHRNE, CPT1C, CSH2, TRMT61B, RUBCNL, IRGM, PAFAH1B2, GPIHBP1, PECAM1, ATG4B, GSK3A, SIRT1, CCN3, CX3CR1, SOX7, PPP3R1, SMARCA4, FZD5, CNOT9, CDH1, SCX, SEPTIN6, TIMELESS, LHX1, SYT17, OR2G6, FFAR2, DNAJC24, SNUPN, CLCA4, CLEC6A, DHX15, LRP6, DLG1, CHP1, GFER, PPARA, DNAH17, CLN8, CTU1, PINK1, POLE3, HSPH1, SCARB2, DOCK7, HLA-C, VTI1A, GLMN, RUNX2, PEX11A, SLC1A1, YWHAH, ENOX2, TLR9, MAP3K9, TNPO3, TPRN, RAB11B, SFN, PRDM4, PLA2G5, NPTX1, AKR1C3, TNNI1, ING4, EXOSC8, DNAJC6, CHRM5, CCL8, FDX2, TNF, NPM1, G3BP1, NDE1, CACNG3, PAFAH1B1, USP30, CCDC40, SLC36A4, SNX9, PRKD2, GRIN2D, PITPNA, PTPN21, NOG, CBX8, IL12B, CCR1, TNFSF10, ART4, NOD2, JAM3, ERP29, KCNE5, CD68, SLC7A4, CUBN, XG, FGG, NNAT, GNAS, PLAG1, CIDEA, RC3H1, TNRC6C, CLCN4, CYRIB, CDS1, DGKG, CCR6, PARVB, FBXW7, TMEM131L, BORCS5, WNT7A, IL18BP, HNRNPU, UNC13B, NLRC4, CASS4, STAT3, ATG13, ASPDH, SLCO1A2, DDX39A, RELA, JAKMIP1, PRDM1, GBA2, FITM2, DUT, PIKFYVE, CDK5RAP2, ENAM, IL18, HRH3, NF2, LILRB4, SRARP, BRCA2, GMFB, TRIM54, HSPA1B, ATP6V1C2, EHD1, GPR15LG, TRIM68, POU4F2, BCL10, SLIRP, NCAPG, ZFAND1, OGA, NGF, TRIB3, GAS2L1, POLA2, STRIT1, PPP1CB, LYAR, OSBP, S100A8, CSF1, PRICKLE1, MICALL1, BRINP3, CCT2, POLE2, CDSN, SOX4, TSSK2, VASN, DRD5, NOL6, ULK4, IGSF9B, NABP1, APRT, GLCE, PF4, NEDD4, SLAMF1, STAT6, DEDD, PDPK1, CD160, FLCN, GRIN2A, RILP, EDN1, PTK6, MAP1A, SCNN1D, THBS4, FERMT2, HPSE2, DNM1L, LSG1, TSGA10IP, VPS35, EIF5A2, CASQ1, IL17A, PRSS55, UPF1, HECA, RASA1, CRTAM, RAC1, RAF1, PLXNA1, CDKN1A, PPP3CA, LSM7, SYTL4, RC3H2, PLEKHH2, ASAP1, DTNBP1, RNF112, RAC2, CACNG2, NDUFS6, SLC5A1
